Paper: PMC4628871
Source: Rummagene, which extracts columns of genes from supplementary tables. Genes are given as human symbols even where the study used another organism, and not in the table's order.

Column: v1.xml-Table_1-Antibody
Genes (9): CDK1, BMP15, BBC3, GDF9, DDX4, TP53, BCL2, PCNA, BAX
